Paper: PMC8329366
Source: Rummagene, which extracts columns of genes from supplementary tables. Genes are given as human symbols even where the study used another organism, and not in the table's order.

Column: mmc1.xlsx-Trimmed_Gene_List-gene
Genes (19): COG3 COL20A1 ELF3 FCMR GPR37L1 HELZ2 IL19 IL20 KCNRG NAV1 NELFCD OGFR OPTC PLEKHA6 PSMA7 RNASEH2B SLC2A4RG TNNT2 UBE2T

Column: mmc1.xlsx-Full_Gene_List-gene
Genes (238): ABHD16B ADIPOR1 ADORA1 ADRM1 ANKRD60 APCDD1L ARFGAP1 ARFRP1 ARHGAP44 ARL11 ARL8A ASCL5 ATP2B4 ATP5F1E AVPR1B BHLHE23 BIRC7 BMP7 BTG2 C1orf116 C4BPA C4BPB CAB39L CABLES2 CACNA1S CAMSAP2 CBY2 CD55 CDADC1 CDH26 CDH4 CDK18 CDRT15 CHI3L1 CHIT1 CHRNA4 CIMIP1 CNTN2 COG3 COL20A1 COL9A3 COX10 CPB2 CSRP1 CTCFL CTSE CTSZ CYB5R1 CYSLTR2 DDX59 DIDO1 DLEU7 DNAH9 DSTYK DYRK3 EBPL EDN3 EEF1A2 EIF2D ELAC2 ELF3 ELK4 ERICH6B ESD ETNK2 FAM124A FAM217B FCAMR FCMR FMOD FNDC11 FNDC3A GATA5 GID8 GMEB2 GNAS GOLT1A GPALPP1 GPR25 GPR37L1 GTF2F2 HELZ2 HRH3 HS3ST3A1 HS3ST3B1 HTR2A IGFN1 IKBKE IL10 IL19 IL20 IL24 INAVA INTS6 IPO9 ITM2B KCNQ2 KCNRG KCTD4 KDM5B KIF14 KIF21B KISS1 KLHDC8A KLHL12 KPNA3 LAD1 LAMA5 LAX1 LCP1 LEMD1 LGR6 LIME1 LMOD1 LPAR6 LRCH1 LRRC63 LRRN2 LSM14B MAP2K4 MAPKAPK2 MDM4 MED4 MLNR MRGBP MTG2 MYBPH MYOCD MYOG NAV1 NELFCD NFASC NKAIN4 NPEPL1 NR5A2 NTSR1 NUAK2 NUCKS1 NUDT15 NUFIP1 OGFR OPTC OSBPL2 PCK1 PFKFB2 PHACTR3 PHF11 PHLDA3 PIGR PIK3C2B PKP1 PLEKHA6 PM20D1 PMEPA1 PPDPF PPFIA4 PPP1R12B PPP1R15B PPP1R3D PRELID3B PRELP PSMA7 PTK6 PTPN7 RAB22A RAB29 RABIF RAE1 RASSF5 RB1 RBBP5 RBBP8NL RBM38 RCBTB1 RCBTB2 REN RHEX RNASEH2B RNPEP RPS21 RTEL1 RUBCNL RUMY1 SERP2 SERPINE3 SETDB2 SHISA4 SHISA6 SIAH3 SLC17A9 SLC25A30 SLC26A9 SLC2A4RG SLC41A1 SLC45A3 SLC60A1 SLCO4A1 SMIM2 SNRPE SOX13 SPO11 SPRYD7 SRGAP2 SRMS SS18L1 STMN3 STX16 SUCLA2 SYCP2 SYT2 TAF4 TCFL5 TIMM17A TMCC2 TMEM183A TMEM81 TMEM9 TNFRSF6B TNNI1 TNNT2 TPD52L2 TPT1 TRIM13 TSC22D1 TUBB1 UBE2T VAPB YOD1 YTHDF1 ZBED6 ZBP1 ZBTB46 ZC3H11A ZC3H13 ZGPAT ZNF18 ZNF281 ZNF831
